Gene lists read by software from the paper's tables and supplementary files (Rummagene). Names were converted to human gene symbols, whatever the organism studied; row order is not kept.

Genes (25): ACTA1 AHSG ALB AMBP APOA2 CA1 CKM GAPDH KRT17 MB MT-ATP6 MT-ATP8 MT-CO1 MT-CO3 MT-CYB MYL11 RBP4 RPS11 RPS2 RPS8 TF TNNC2 TNNI2 TPM1 TPM2
Column: 12864_2025_12311_MOESM1_ESM.xlsx-Table_S10-Unnamed_3

Genes (9): CDIP1 JUN JUP MSRB3 NR1H3 RCC2 SLC37A3 STK24 VPS36
Column: 12864_2025_12311_MOESM1_ESM.xlsx-Table_S31-Unnamed_1

Paper: PMC12729863
